Paper: PMC4303116
Gene lists read by software from the paper's tables and supplementary files (Rummagene). Names were converted to human gene symbols, whatever the organism studied; row order is not kept.

Column: 13058_2014_Article_435.pdf-3-Target_gene
Genes (29): BRCA1, BUB3, CCDC92, EDN3, EMILIN3, EPHA7, FRMPD4, HP1BP3, ISOC2, KDSR, KPNA6, LMO4, MARCKS, MKLN1, MYCL, NOVA1, NPAS4, PAK2, PGK1, RIMKLB, SENP1, SHPK, SP7, SP8, SRSF1, STARD10, TSPAN1, TTC28, ZNF24
